Source: Rummagene, which extracts columns of genes from supplementary tables. Genes are given as human symbols even where the study used another organism, and not in the table's order.

Genes (5): MMP2, MMP9, TIMP1, TIMP3, TIMP4
Column: animals-15-00542.nxml-Table_2-Primary_Antibodies

Paper: PMC11851369
